Paper: PMC10108861
Gene lists read by software from the paper's tables and supplementary files (Rummagene). Names were converted to human gene symbols, whatever the organism studied; row order is not kept.

Column: jp2c07947_si_001.pdf-9-C3
Genes (5): C3, C6, C5, C2, C4A
